Source: Rummagene, which extracts columns of genes from supplementary tables. Genes are given as human symbols even where the study used another organism, and not in the table's order.

Genes (6): ELOA, CDKL5, XRCC1, FAN1, ZNF592, EP400
Column: EMBJ-40-e108271-s010.xlsx-Plasmid_constructs-Protein
Caption: or spot (Fig 1C and D) micro‐irradiation was rapid and transient (Movies EV1 and **EV2**)  Table EV2  Click here for additional data file

Paper: PMC8634139
